Paper: PMC9475175
Gene lists read by software from the paper's tables and supplementary files (Rummagene). Names were converted to human gene symbols, whatever the organism studied; row order is not kept.

Column: fphar-13-956812.nxml--Unnamed_0
Caption: is < 0, the ligand and the receptor can bind freely. As shown in **Table 2**  Docker energy of DPHBAKT1PIK3CATNFIL-6RELA
Genes (5): AKT1, IL6, PIK3CA, RELA, TNF
